Paper: PMC12486747
Source: Rummagene, which extracts columns of genes from supplementary tables. Genes are given as human symbols even where the study used another organism, and not in the table's order.

Column: 12986_2025_1010_MOESM2_ESM.xlsx-S2_Ingenuity_Pathway_Analysis-Unnamed_0
Genes (211): ARID1A, ARID2, ARNT, ASCL1, ATF2, ATF3, ATF4, ATF5, BACH1, BCL6, BCOR, BMI1, BRCA1, CARM1, CBX5, CCND1, CDKN2A, CDX2, CEBPA, CEBPB, CEBPD, CERS2, CERS6, CLOCK, COPS5, CPEB2, CREBZF, CTNNB1, DACH1, DLX4, DRAP1, DUX4, E2F1, ECSIT, EGR1, EHF, EHMT1, EIF3J, EIF4A1, EIF4G2, EP300, EPAS1, ERG, ESRRA, EZH2, FOS, FOSL1, FOXA1, FOXO1, FOXO3, FOXO4, FUS, GATA3, GATA4, GATA6, GLI1, GLIS1, GMNN, H2AX, HCFC1, HDAC4, HDAC6, HES1, HEXIM1, HEY1, HHEX, HIC1, HIF1A, HLX, HMGA1, HNF1A, HOXA5, HOXB1, HOXC6, HOXD10, HOXD13, HOXD8, HSF1, IKZF1, IKZF3, ILF3, JARID2, JUN, JUND, KDM3A, KDM5B, KLF11, KLF13, KLF5, KLF6, L3MBTL2, LCOR, LMO2, LYL1, MAFB, MAX, MDM4, MED1, MED15, MED16, MNT, MRTFA, MRTFB, MTA1, MYB, MYC, MYCBP, MYCN, NAB2, NAT8, NCOA1, NCOA2, NCOA3, NEUROG1, NFAT5, NFE2L1, NFE2L2, NFE2L3, NFIL3, NFIX, NFKB1, NFYA, NIPBL, NKX2-1, NOC2L, NONO, NOTCH1, NOTCH2, NPM1, NRIP1, NUPR1, PAX6, PBX1, PKNOX2, PML, POU2F2, PPARGC1A, PPP1R13L, PPRC1, PRDM5, PRRX1, PSMD10, RB1, RELA, RNF2, RUNX2, RUNX3, RUVBL1, SALL4, SATB1, SIN3A, SIN3B, SIRT1, SIX1, SMAD2, SMAD3, SMAD4, SMAD7, SMARCA1, SMARCA2, SMARCA4, SMARCC1, SOX30, SOX4, SP1, SP3, SPDEF, SREBF1, SREBF2, SRF, SRY, SSRP1, STAT1, STAT3, STAT5A, SUPT16H, TAF4B, TAF6, TAL1, TBP, TBX3, TCF4, TCF7L2, TEAD1, TEAD2, TEAD3, TEAD4, TFAP2A, TFE3, TP53, TP63, TP73, TRERF1, TSC22D3, TWIST1, TWIST2, VHL, WT1, WWC1, XBP1, XPC, YBX1, YEATS4, ZEB1, ZFP36L2, ZFX, ZKSCAN3, ZNF319, ZNF366, ZNF507, ZNF750
